Source: Rummagene, which extracts columns of genes from supplementary tables. Genes are given as human symbols even where the study used another organism, and not in the table's order.

Genes (183): ACAP2, AFG3L2, AGK, AIFM1, AK2, AKAP11, ANKFY1, AP3D1, ATAD3A, ATP1A1, ATP1B3, ATP2A2, ATXN10, BCLAF1, CAMSAP3, CCAR1, CCDC47, CCDC88A, CHERP, CIRBP, CKAP5, CLASP2, CLNS1A, CNOT1, CNOT10, CNOT12, CNOT9, COPRS, CORO1C, COX4I1, COX7B, CPSF7, CTTN, DHCR7, DHX36, DNAJA1, DNAJA2, DNAJA3, DNAJB6, DNAJC7, EIF3A, EIF3B, EIF3D, EIF3E, EIF3F, EIF3G, EIF3H, EIF3I, EIF3J, EIF3K, EIF3L, EIF3M, EIF4A1, EIF4B, EIF4E, EIF4G1, EIF4G2, EMD, EPB41L3, ERP44, ESYT2, FAU, FLNA, FLNC, GAR1, GIGYF2, GOLGA3, HAX1, HNRNPH1, HNRNPK, HSD17B12, HSPA8, HSPBP1, HTATSF1, IMMT, IPO4, IPO8, IPO9, IRS4, IVNS1ABP, KCTD12, LSM14A, MAGED1, MAPK6, MBD3, MCM5, MCM6, MMS19, MRPS25, MT-CO2, MTCH2, MTHFD1L, MYCBP, NIFK, OPA1, OTUD4, PDAP1, PGAM5, PPP6C, PRKAR1A, PRMT5, PRPF31, PRPS1, PRPS2, PRPSAP1, PRPSAP2, PRRC2A, PRRC2B, PSMC2, PSMC4, PSMC5, PSMD10, PSMD13, PSMD2, PTDSS1, PTS, RBM10, RCN2, RIOK1, ROCK1, RPS15, RPS17, RPS27A, RPS29, RPS7, SART1, SATB2, SEC61A1, SEC63, SELENOF, SF3B1, SF3B2, SF3B3, SF3B6, SLC16A1, SLC1A3, SLC1A5, SLC25A11, SLC25A13, SLC25A19, SLC25A22, SLC25A3, SLC25A5, SLC25A6, SLC39A7, SLC3A2, SLC4A1AP, SLC7A5, SNRPD1, SNRPD2, SNRPD3, SNRPE, SNRPF, SPIN1, SPINDOC, SPTAN1, SPTBN1, SSR1, SSR4, SSRP1, STK38, STK38L, TAB1, TECR, THOC3, TIMM50, TMEM33, TOMM22, TUBA1C, TUBB, TUBB8, U2SURP, UGGT1, USP15, VCP, VDAC3, WARS1, WDR26, WDR77, XPO5, XPOT, YPEL5, ZRANB2
Column: pgen.1011657.s008.xlsx-SILAC-MS_data-Gene_names

Genes (45): ACAP2, AKAP11, CCDC47, CLNS1A, CNOT12, COPRS, COX7B, DNAJA3, DNAJC7, EIF1AX, EIF4B, GIGYF2, HAX1, IPO9, LSM14A, MAGED1, MAPK6, MMS19, MRPS25, MTHFD1L, OPA1, OTUD4, PRMT5, PRPS1, PRPS2, PRPSAP2, PRRC2B, PTS, RBM10, RIOK1, ROCK1, SATB2, SLC1A3, SLC25A13, SLC25A19, SLC25A22, SLC39A7, SPIN1, SPINDOC, STK38L, TAB1, THOC3, WDR77, YPEL5, ZRANB2
Column: pgen.1011657.s008.xlsx-InteractionPartnerList-Significant-InteractionPartners_PPDPF

Genes (188): ACAP2, AFG3L2, AGK, AIFM1, AK2, AKAP11, ANKFY1, AP3D1, ATAD3A, ATP1A1, ATP1B3, ATP2A2, ATXN10, BCLAF1, CAMSAP3, CCAR1, CCDC47, CCDC88A, CHERP, CIRBP, CKAP5, CLASP2, CLNS1A, CNOT1, CNOT10, CNOT12, CNOT9, COPRS, CORO1C, COX4I1, COX7B, CPSF7, CSNK1A1, CTTN, DDX3X, DHCR7, DHX36, DNAJA1, DNAJA2, DNAJA3, DNAJB6, DNAJC7, EIF1AX, EIF3A, EIF3B, EIF3C, EIF3D, EIF3E, EIF3F, EIF3G, EIF3H, EIF3I, EIF3J, EIF3K, EIF3L, EIF3M, EIF4A1, EIF4B, EIF4E, EIF4G1, EIF4G2, EMD, EPB41L3, ERP44, ESYT2, FAU, FLNA, FLNC, GAR1, GIGYF2, GOLGA3, HAX1, HIGD1A, HNRNPH1, HNRNPK, HSD17B12, HSPA8, HSPBP1, HTATSF1, IMMT, IPO4, IPO8, IPO9, IRS4, KCTD12, LSM14A, MAGED1, MAPK6, MBD3, MCM5, MCM6, MMS19, MRPS25, MT-CO2, MTCH2, MTHFD1L, MYCBP, NIFK, OPA1, OTUD4, PDAP1, PGAM5, PPP6C, PRKAR1A, PRMT5, PRPF31, PRPS1, PRPS2, PRPSAP1, PRPSAP2, PRRC2A, PRRC2B, PSMC2, PSMC4, PSMC5, PSMD10, PSMD13, PSMD2, PTDSS1, PTS, RBM10, RCN2, RIOK1, ROCK1, RPS15, RPS17, RPS27A, RPS29, RPS7, SART1, SATB2, SEC61A1, SEC63, SF3B1, SF3B2, SF3B3, SF3B6, SLC16A1, SLC1A3, SLC1A5, SLC25A11, SLC25A13, SLC25A19, SLC25A22, SLC25A3, SLC25A5, SLC25A6, SLC39A7, SLC3A2, SLC4A1AP, SLC7A5, SNRPD1, SNRPD2, SNRPD3, SNRPE, SNRPF, SNRPG, SNRPN, SPIN1, SPINDOC, SPTAN1, SPTBN1, SSR1, SSR4, SSRP1, STK38, STK38L, TAB1, TECR, THOC3, TIMM50, TMEM33, TOMM22, TUBA1C, TUBB, TUBB8, U2SURP, UGGT1, USP15, VCP, VDAC3, WARS1, WDR26, WDR77, XPO5, XPOT, YPEL5, ZRANB2
Column: pgen.1011657.s008.xlsx-InteractionPartnerList-InteractionPartners_PPDPF

Genes (24): CHERP, CNOT1, CNOT9, DDX3X, DNAJA1, DNAJC7, HNRNPH1, HNRNPK, HTATSF1, IPO8, LSM14A, SART1, SF3B1, SF3B2, SF3B3, SF3B6, SNRPD2, SNRPD3, SNRPE, SNRPG, SNRPN, SSR4, THOC3, U2SURP
Column: pgen.1011657.s008.xlsx-InteractionPartnerList-InteractionPartners_PPDPF_PE-intersected

Genes (50): AGK, AIFM1, AK2, AKAP11, ANKFY1, BCLAF1, CAMSAP3, CCAR1, CIRBP, CORO1C, COX4I1, CPSF7, CSNK1A1, DHCR7, EIF3J, EPB41L3, ERP44, ESYT2, FLNA, FLNC, IMMT, IPO9, KCTD12, PRKAR1A, PSMD10, RBM10, RCN2, ROCK1, SEC61A1, SLC1A3, SLC25A11, SLC25A3, SNRPF, SPIN1, SPTAN1, SPTBN1, SSR1, STK38, STK38L, TAB1, TECR, TMEM33, TUBA1C, TUBB, TUBB8, UGGT1, VDAC3, WDR26, YPEL5, ZRANB2
Column: pgen.1011657.s008.xlsx-InteractionPartnerList-InteractionPartners_PPDPF_PP-intersected

Genes (37): AADACL3, ARL14, ATG9B, B3GNT3, BPIFB1, CAPN8, CD163L1, CD177, CD68, CYP4F12, CYP4F3, DIO2, DLX6, DRD1, FOXG1, GAD1, HOXD4, IL33, LIX1, MMP10, MUC15, NAT2, POF1B, PSG1, PSG5, PSG8, PTK6, SAMD9L, SIX3, TMEM40, TP63, TRPC6, TYRP1, ZFP57, ZIC2, ZIM2, ZNF560
Column: pgen.1011657.s009.xlsx-day10_KOvsWT-Unnamed_8

Genes (328): AASS, ABRACL, ACAP1, ADD2, AIG1, AKAP7, ALDOC, ANKRD29, ANKRD37, APELA, ARHGAP23, ASB13, ASGR1, ATP1B2, AXL, B3GALT1, BCAT1, BDNF, BEND5, BHLHE41, BOLA3, BUB1B, C2CD5, CA3, CA7, CALCB, CBR3, CCDC184, CCL26, CCND1, CCND2, CD24, CD300A, CD74, CDCA7L, CDH1, CDT1, CDYL, CEBPZ, CENPF, CHGB, CHML, CHST4, CKMT1A, CKMT1B, CLDN10, CLU, CNMD, COQ3, COQ8A, CORO1A, COTL1, CRABP1, CRACR2B, CRISPLD1, CRYM, CSRP1, CTBP2, CTDSPL, CXCL12, CYP2S1, CYTL1, CYYR1, DCLK1, DDAH1, DDIT4, DDX25, DENND1C, DERL3, DIAPH2, DIDO1, DNMT3B, DPPA2, DPPA4, DPYSL2, DSC3, DUSP6, EDIL3, EDNRB, EEF2KMT, EFCAB10, EFEMP1, EFNA3, EIF2AK4, EIF4E3, EPB41L4B, ETV1, EXO1, FAAH2, FABP3, FABP7, FAM110C, FAM111A, FAM162A, FAM216A, FAT3, FCHO1, FERMT1, FGF19, FGF2, FILIP1, FOXN3, FXYD5, GALNT3, GAP43, GCNT2, GEM, GGCT, GLDC, GLS2, GPNMB, GPR143, GPR160, GPR176, GRID2, GSTO2, GULP1, HAPLN3, HAS3, HDDC3, HEBP1, HESX1, HEY2, HIVEP2, HK1, HK2, HMGN5, HOOK1, HPRT1, HSPA2, IGFBP2, IGSF1, IL20RA, INSIG2, ITPK1, ITPR2, JADE1, JAG1, KDR, LCK, LCTL, LDB2, LDHA, LGALS8, LINGO1, LNX1, LYN, LYPD3, MACC1, MAGI2, MARS2, MCUB, MGARP, MID1, MMP9, MND1, MPP7, MPV17L, MT1E, MT1F, MT1G, MT1H, MT1M, MT1X, MT2A, MTFP1, MTHFD1, MUC3A, MYC, MYCN, MYLIP, NEFH, NEFL, NEFM, NET1, NFE2L3, NID1, NLE1, NLGN3, NLGN4X, NMI, NMNAT3, NMRK2, NOTCH1, NPY, NRIP3, NRK, NSG1, NTM, NUP210, OLFML3, OSBPL10, PAK1, PAWR, PCDH18, PCOLCE, PCYT1B, PDGFA, PDK1, PDPN, PF4, PFKP, PGK1, PHC1, PHGDH, PHYHD1, PIF1, PIMREG, PIP4P2, PLA2G4C, PLAAT3, PLP1, PMAIP1, PMEL, POLR3G, POU5F1, PPM1J, PPP2R2B, PRKAR2B, PROCR, PRR15, PRRG4, PRTFDC1, PSMB8, PSMG4, PTGIS, PTGR2, PTPRZ1, RAB38, RABGAP1L, RARRES2, RASAL1, RASEF, RASL11B, RBPJ, RBPMS, RDM1, RGS17, RIMKLA, RND3, RRAGD, RRAS2, SALL2, SAMD4A, SAMHD1, SCG3, SCG5, SCGB3A2, SCN9A, SCNN1A, SEMA6A, SEPHS1, SERPINF1, SFRP2, SH2D2A, SHANK2, SLC27A5, SLC2A1, SLC39A10, SLC43A1, SLC7A1, SLFN12, SMIM10, SMIM24, SOX2, SPAG4, SPIB, SPP1, SPRY1, SPTSSB, SRPX, ST6GALNAC3, ST7, STAC, STC2, STEAP2, STXBP6, SULF1, SYNE4, SYT1, SYT4, SYTL1, SYTL2, TAFA4, TAPBP, TBC1D4, TCEAL5, TCEAL7, TCF4, TENT5B, TERF1, TFR2, THY1, TICRR, TIMP4, TKT, TM4SF18, TMEM108, TMEM59L, TMSB4Y, TMT1A, TNNC2, TNNI3, TRERF1, TRIM14, TRIM54, TRIM9, TSEN15, TTC39C, TTYH1, TUBA4A, TUBGCP3, TXNIP, UGP2, UGT8, UPK1A, UQCC3, URB1, USP44, USP9X, VASH2, VSNL1, VWDE, WIF1, ZNF22, ZNF483, ZNF850, ZSCAN10
Column: pgen.1011657.s011.xlsx-Differentiation-PluripotentStemCell_Breunig2021

Genes (409): AADAT, ABCA1, ABCC4, ABHD11, ABHD3, ACAP3, ACOX3, ACP3, ADAM19, ADAMTS18, ADAMTS9, AGPAT3, AHNAK, AKAP19, ALAD, ALG14, AMHR2, AMMECR1, AMOT, ANGPT2, ANKRD13D, ANKRD36B, ANKRD42, ANKRD6, AOX1, APLP2, APOA2, APOBEC3F, APOBEC3G, ARHGAP24, ARHGAP28, ARHGEF16, ARL4D, ARMC7, ARSL, ASF1A, ASH2L, ATOSB, ATP6AP1, ATPAF2, B3GALT6, B3GLCT, B3GNT5, B3GNT8, BAIAP3, BCL7C, BCORL1, BIK, BMP2, BMP4, BTG2, BTN2A1, C21orf91, C5, CACNB3, CAMK2D, CAMKK2, CAVIN3, CC2D1B, CCDC141, CCDC157, CCDC167, CCDC71L, CCDC81, CCDC92, CCDC97, CCKBR, CCPG1, CDC42EP1, CDH2, CDK20, CDKN2C, CEP164, CER1, CERCAM, CFLAR, CHPF2, CLDN11, CLMP, CLTB, CMTM3, COL23A1, COL4A1, COL4A6, COL5A1, COL5A2, COL6A1, COL6A2, COL9A2, COLEC12, CPE, CRIP1, CSAD, CST1, CST4, CTBS, CTDSP1, CTSB, CXCR4, CYP26A1, CYP27A1, DAB2, DACT2, DAPK3, DBNDD2, DCAF5, DDAH2, DDIT3, DIO3, DKK1, DKK3, DLC1, DNAAF9, DNAJB1, DNAJB2, DNAJC15, DUSP10, DUSP14, DUSP18, DUSP4, DYNC1I1, DYNLL2, EDNRA, EHBP1L1, EHHADH, ELMO1, ELOVL2, ENDOV, EPB41L4A, EPHA2, EPHA4, EPSTI1, ERBB4, F10, FA2H, FAM114A1, FAM13C, FAM167A, FAM184A, FAM222A, FAM89A, FAM89B, FANK1, FARP1, FBRS, FGFRL1, FLRT3, FLVCR2, FOXA1, FOXA2, FREM1, FRZB, FST, FUT8, FZD5, FZD8, GAB2, GABARAPL1, GADD45A, GADD45G, GAS1, GAS2L1, GATA3, GATA4, GATA6, GCNT1, GDPD1, GLIPR2, GNAL, GNG2, GPATCH11, GPC4, GPM6A, GPR108, GPR161, GPR39, GPSM2, GREM2, GXYLT1, HACD2, HAS2, HGSNAT, HHEX, HLA-DRB1, HNF1B, HOMER2, HOMEZ, HSPA1B, HYCC2, IER3, IFI16, IFI35, IGFBP6, IL17RA, IL23A, INPP4A, INPPL1, ITGA5, ITLN2, JCAD, KCNF1, KCNK12, KCTD21, KDM6B, KIAA0040, KIFC2, KIT, KLF5, KLF8, KLHL17, LAPTM4B, LEFTY1, LEFTY2, LGR5, LHX1, LMCD1, LPGAT1, LRATD2, LRIG3, LRP10, LZTS1, MACROH2A2, MAGED1, MAGI3, MAN2B2, MANEA, MAPK10, MATN3, MCC, MCF2L2, MEIS3, MERTK, MFAP4, MGST2, MIXL1, MLLT3, MMP14, MOK, MSX2, MTUS2, MXD4, MXRA8, MYADM, MYCT1, MYL4, MYL7, MYOF, MYORG, NAGK, NBL1, NCSTN, NFKBIA, NIPA1, NMRK1, NODAL, NPC2, NPM2, NPPB, NR0B1, NRP2, NSMCE3, NSUN3, NT5DC3, NTN4, NUDT4, OPTN, OSCP1, OTX2, OXTR, P3H2, PABIR3, PALLD, PALM, PARP6, PCDH10, PCDH7, PCTP, PDE10A, PEG10, PHACTR2, PIERCE2, PIGQ, PITX2, PKIG, PLAC9, PLAUR, PLCD1, PLCE1, PLEKHB1, PLPP1, PLPP4, PLSCR1, PLXNA2, POMT1, PORCN, PPARGC1A, PPFIBP1, PPFIBP2, PPM1K, PRDM1, PRSS35, PTGR1, PTPRM, PURA, RAB17, RARB, RCAN3, RCOR3, RGCC, RGS4, RHOBTB3, RIPOR1, RIPPLY3, RNASE1, RNF152, RNF19A, RNF8, ROGDI, ROR2, RPRM, RSPH9, RTN4RL1, S100A13, S100A16, S1PR3, SAMD11, SAXO2, SBSPON, SCD5, SEMA3E, SEMA5A, SEMA6D, SERHL2, SERPINB9, SERPINE2, SH3RF1, SHISAL2B, SLC26A11, SLC35F6, SLC36A1, SLC38A9, SLC40A1, SLC46A3, SLC7A5, SLCO2A1, SLITRK2, SOAT1, SOCS3, SORCS1, SOX17, SPSB2, SRY, SSTR2, SSUH2, ST8SIA4, STAT4, STC1, STK38, STMN2, SULF2, TAGLN2, TBC1D22B, TBC1D9, TCP11L1, TDRD7, TIPARP, TMEM150C, TMEM63A, TMOD1, TNC, TNFRSF11B, TNNC1, TNRC18, TP53INP1, TPPP3, TPST1, TRAPPC12, TRDN, TRIM36, TRMT44, TRPA1, TRPC4, TRPV4, TSKU, TTC3, TTC39B, TTN, UNC50, UNC79, USP3, VAMP8, VANGL1, VIL1, WFDC2, WLS, WTIP, YAF2, YPEL5, ZBTB10, ZBTB4, ZDHHC2, ZIC3, ZNF337, ZNF432, ZNF436, ZNF48, ZNF611, ZNF664, ZNF737
Column: pgen.1011657.s011.xlsx-Differentiation-DefinitiveEndoderm_Breunig2021

Genes (453): ABRACL, ACSM3, ACTA2, ADAMTS16, ADGRG6, AFP, AGT, AGTR1, AIG1, AJUBA, AKAP7, ALDH1A1, AMBP, ANGEL1, ANKRD1, ANTXR2, APELA, APLP1, APOA1, APPL2, AQP3, ARHGEF12, ARID5B, ARL4C, ARL6IP5, ARRDC4, ASAP2, ATP10D, ATP1B2, ATXN7L2, AXL, B3GALT1, BDNF, BEND5, BEX1, BGN, BMERB1, BMF, BMP1, C12orf75, C1orf116, C1orf210, C2CD5, C3orf70, CADM4, CALB1, CALD1, CAMK2N1, CAPN6, CAPN9, CCDC198, CCDC68, CCDC80, CCN1, CCN2, CCND1, CCND2, CD24, CD47, CDC50B, CDCA7L, CDH1, CDH11, CDH6, CDH7, CDK14, CDKN1C, CDKN2A, CDX2, CFAP221, CFAP90, CFAP91, CGA, CGN, CHST9, CLDN1, CLDN4, CLU, CMTM8, CNNM3, CNTN4, COL12A1, COL21A1, COL28A1, COL2A1, CPM, CREB5, CSPP1, CSRP1, CTDSPL, CTNND2, CXCL1, CXCL3, CXCL6, CXXC4, CXXC5, DACH1, DCDC2, DCX, DDAH1, DENND6A, DEPP1, DHRS3, DIPK2A, DIXDC1, DKK2, DLK1, DLL1, DNAJC22, DOP1B, DPYSL5, DUSP1, DYRK4, EDN1, EFEMP1, EFNA1, EFNB2, EFNB3, EGFR, EGR1, ELAPOR1, ELF3, ELF5, EPHB6, ERBB3, ERICH5, ERLN, ESAM, ESPN, EXPH5, F2, F2RL1, F5, FAM111A, FAT1, FAT3, FBXL2, FGA, FGB, FGFR2, FGG, FILIP1L, FKBP7, FLNC, FLRT2, FN1, FOS, FREM2, FRMD4A, FZD2, GAD2, GADL1, GALNT16, GALNT3, GASK1B, GFRA3, GJB1, GLB1L2, GLIS3, GLRB, GOLT1A, GP2, GPC3, GPR143, GPRC5C, GPRIN3, GRB14, GRHL2, GRM3, GSDME, GSTM3, GUCY1A2, H1-0, HABP2, HABP4, HAPLN1, HDDC3, HEG1, HES1, HES4, HEY1, HMGCS2, HMSD, HNMT, HOOK1, HPX, HS6ST2, HSD11B1L, HSPB8, ID2, ID4, IDH2, IFT46, IGDCC3, IGFBP2, IGFBP3, IGFBP5, IGFBP7, IGSF9, IL1RAP, IRS1, ISL1, ISX, ITGA1, ITGA2, ITGB8, ITPRID2, JAG1, JUN, KCNH7, KCNIP1, KCNJ16, KCTD16, KDELR3, KIAA1217, KIF12, KIRREL1, KLF10, KLHL5, LAYN, LGALS8, LIMCH1, LNX1, LOXL3, LRP2, LRRC1, LRRC7, LRRN3, LRRTM1, LYPD1, LYPD6, LYPD6B, MAB21L4, MACC1, MAF, MAFK, MANSC1, MAP2, MATN2, MBNL1, MBNL2, MCOLN3, MECOM, MEIS1, MEIS2, METRNL, MICAL2, MITF, MMP9, MORC4, MOXD1, MPP7, MPZ, MRS2, MT1E, MT1X, MTCL1, MTFR2, MYRF, N4BP2L1, NABP1, NEFM, NETO1, NEURL1, NGF, NHSL1, NID1, NIN, NKX6-1, NLGN3, NOTCH1, NPNT, NR2F1, NR2F2, NR4A2, NR5A2, NRP1, NTRK2, NUP210, OGFRL1, OLFML3, ONECUT1, ONECUT2, OTULINL, P3H3, P4HTM, PARD3B, PARP16, PBK, PCDH17, PDE3A, PDGFA, PDX1, PGBD1, PHYHD1, PIK3AP1, PKDCC, PKNOX2, PLEKHA4, PLK2, PNPO, PRDM16, PRELID2, PRKAA2, PRNP, PROM1, PROX1, PRR15, PRR15L, PRRT3, PRSS2, PRSS23, PRTG, PTGER4, RAB11FIP1, RAB32, RAB36, RASEF, RASSF4, RASSF9, RBBP8NL, RBMS3, REM2, RGL1, RGS1, RGS2, RGS3, RHOB, RHOBTB1, RHOU, RND3, RNF128, ROBO2, RRAGD, RSPH1, RTL8B, SAMD4A, SARM1, SCARA3, SCG5, SCIN, SCN9A, SCTR, SCUBE3, SDK1, SDSL, SEL1L3, SEMA3C, SERPINA1, SERPINA4, SERPINA5, SERPINF1, SERPINF2, SERPING1, SESN3, SFRP5, SGK1, SH3RF2, SHANK2, SHROOM3, SIAE, SLAIN1, SLC17A5, SLC44A3, SLC4A4, SLC7A7, SLITRK4, SMAD3, SMYD2, SNCAIP, SORBS2, SORD, SOX2, SOX6, SOX9, SPEF2, SPHK1, SPIN4, SPINK1, SPOCK2, SPOCK3, SPON1, SPP1, SPTLC3, SPTSSB, SPX, SSBP2, ST3GAL6, ST6GALNAC3, ST7, STAC, SULT1C2, SUSD4, SYT13, SYTL5, TACC1, TACSTD2, TAPBP, TCEAL5, TCEAL7, TCN1, TCTN1, TES, TFPI, TFPI2, TGFB2, TGM2, THBS1, THRB, TJP3, TM4SF1, TM4SF4, TMEFF2, TMEM106C, TMEM125, TMEM178A, TMEM185A, TMEM231, TMEM35A, TMEM54, TMPRSS13, TMSB4Y, TNFRSF19, TNS3, TOX3, TSEN15, TSHZ2, TSPAN18, TSPAN2, TTLL7, TTR, TTYH1, TXNIP, UNC5C, VSIG1, VTN, WASF3, WDR91, WFIKKN1, WNK2, WWC1, ZBED3, ZBTB16, ZBTB20, ZFP36L1, ZFP36L2, ZHX1, ZNF19, ZNF22, ZNF445, ZNF467, ZNF703, ZSCAN26
Column: pgen.1011657.s011.xlsx-Differentiation-PancreaticProgenitor_Breunig2021

Genes (673): ABCC4, ABCD1, ABCG4, ACHE, ACKR3, ACOX3, ACOXL, ACSM4, ACSS3, ACTN3, ADA, ADAM19, ADAMTS8, ADAMTSL5, ADGRB1, ADM2, ADPRH, ADRA2C, AFF1, AIDA, AJAP1, AKAP19, AKIP1, AKR1B1, ALAD, ALDH1A3, ALG1L2, ALKBH7, AMMECR1, ANKDD1A, ANKRD6, APC, APCDD1L, APLP2, APOBEC3D, APOBEC3F, APOBEC3G, APOC1, APOE, APOL3, ARHGAP40, ARHGAP42, ARHGDIG, ARHGEF2, ARHGEF4, ARL4D, ARL8A, ARMC7, ARRB1, ARSL, ASB5, ASH2L, ASPG, ATL2, ATP23, ATPAF2, AVEN, AXIN2, B3GNT2, B3GNT4, B4GALT4, BACC1, BATF3, BBC3, BCAR3, BCAT1, BCL7C, BDH1, BDKRB2, BEX3, BHLHE22, BMP2, BNIP3, BOK, BST2, C1QTNF12, C1QTNF4, C8orf58, C9orf40, CA2, CA5B, CABS1, CACNA1I, CALCR, CALR, CAMKK2, CAPN12, CASTOR1, CAVIN3, CCDC3, CCDC81, CCDC90B, CCKBR, CCL2, CCNG1, CD177, CD300E, CD48, CD70, CDA, CDH20, CDK2AP2, CDK6, CDRT4, CELF2, CEP192, CER1, CERS4, CFLAR, CGNL1, CHCHD10, CHFR, CHRM4, CHRNB4, CHRNE, CLDN11, CLIP2, CLMP, CLN8, CLVS2, CNDP2, CNGA4, CNIH3, CNNM4, CNTNAP2, COL13A1, COL23A1, COL4A1, COL5A1, COL5A2, COL6A1, COL6A2, COL9A3, COLEC12, COX7A1, CPZ, CRIP1, CRIPTO, CRLF1, CTSC, CTSF, CTSV, CWC27, CXCR4, CYB5R2, CYP11A1, CYP26A1, CYP27A1, DAB1, DACT2, DBI, DBNDD2, DCLK3, DCPH1, DDIT4, DDX31, DDX59, DEPDC7, DHCR24, DIO3, DISC1, DKK4, DLC1, DMKN, DTWD2, DUSP4, EBF3, EDA, EGF, EHD2, EHD3, EHHADH, EID3, ELK3, ELOVL2, ENTREP1, EOGT, EOMES, EPHA2, ERBB4, ETV3, EYA2, FA2H, FAM124A, FAM24B, FAM78A, FAM89A, FANCL, FAR2, FBLN5, FBXO10, FBXO34, FERMT2, FES, FGF13, FGF17, FGF8, FGFBP3, FHOD1, FLVCR1, FLVCR2, FMN2, FOXH1, FOXI1, FREM1, FSCN1, FST, FUOM, FUT8, FZD5, FZD7, FZD8, GABARAPL1, GADD45B, GAL, GALNT10, GALNT17, GAS2L1, GAS7, GATA6, GATM, GBGT1, GCSH, GDNF, GDPD1, GEMIN5, GFM2, GID4, GIPC3, GJA1, GJA4, GLIPR2, GLRX, GLT1D1, GM2A, GMPR, GNAL, GPATCH11, GPC4, GPR151, GPR37, GPR39, GPR78, GPSM2, GRB10, GREB1, GREM2, GRIK3, GRM2, GRP, GSC, GSTO1, HAS2, HDAC5, HDGF, HEBP2, HECW1, HERC5, HIGD1A, HOMER2, HS6ST1, HSP90B1, HSPA5, HSPB1, ICOSLG, IDH1, IER3, IFITM1, IFITM3, IGFBPL1, IL17RA, IL17RD, IL18R1, INF2, INPP4A, ITGA5, ITGA9, ITGB5, ITPKB, JAKMIP1, JCAD, KCNE3, KCNF1, KCNG1, KCNH5, KCNK1, KCNK12, KCNK6, KCNQ2, KCP, KIAA0040, KIF26A, KIT, KLC3, KLF7, KLF8, L1CAM, L3HYPDH, LAMP3, LAPTM4B, LDHA, LEFTY1, LEFTY2, LENG9, LGALS12, LGR5, LHFPL2, LHX1, LIX1L, LMNTD1, LNP1, LONRF1, LOX, LRATD2, LRIG1, LRIG3, LRRC2, LRRC3, LTC4S, LY6E, LY6G6D, LYNX1, LYPD2, LZTS1, MAMDC2, MANEA, MANF, MAP2K1, MAP4K2, MAPK7, MARCHF11, MARCHF3, MATN3, MCCC1, MCF2L2, ME2, MERTK, MFAP3L, MFAP4, MGMT, MGST2, MID1IP1, MIIP, MIMS1, MIXL1, MKRN1, MLYCD, MME, MOBP, MRC2, MRPL22, MRPL28, MRPL32, MRPL41, MRPS6, MSH6, MSMB, MSN, MVB12A, MXRA5, MYADM, MYCL, MYCT1, MYO10, MYOCD, MYORG, MZT2A, NALF2, NAMPT, NANP, NAPRT, NATD1, NBL1, NCR1, NFATC1, NFKBIA, NHERF1, NLRP9, NME2, NME4, NMRK1, NMU, NODAL, NOTUM, NPR1, NPR2, NR0B1, NRP2, NRTN, NTAN1, NTF4, NTN1, NTN4, NUDT10, NUDT4, NUDT8, NXN, ODAD2, OPLAH, OPRL1, OR52A1, OTX2, OVCH2, OXTR, P3H2, PACSIN1, PCDH10, PCP4L1, PDE10A, PDHB, PDIA2, PDIA4, PDIA5, PDLIM2, PDZRN4, PELI1, PFKL, PGM1, PHACTR2, PHETA2, PIK3CB, PIK3R5, PIP5K1B, PITX2, PKM, PKN3, PLAAT5, PLCD1, PLCE1, PLCG2, PLPP1, PLPP2, PLPP4, PLPP7, PLRG1, PLSCR1, PLXNA2, PLXNA4, PMM2, PNPLA3, POLD4, POMC, PORCN, PPFIA1, PPFIBP1, PPM1K, PPP1R16B, PPP1R3B, PRAG1, PRDM1, PRDX5, PREX1, PRIMA1, PRKCH, PRKCQ, PRKD3, PRKX, PROKR1, PRR5, PRX, PSMD9, PSME4, PTGDS, PTGR1, RAB17, RAB20, RAB32, RAB37, RADIL, RALBP1, RAP2A, RAP2B, RASGRP1, RASSF3, RASSF8, RBM24, RBMS1, RBP5, REPS2, RFESD, RGMA, RGS16, RGS19, RGS8, RHOBTB3, RHOF, RHPN2, RIGI, RNF125, RNF152, RNF19A, RNF215, RNF8, ROR2, RPRM, RRAS, RRP9, RSPO4, RUSC1, RYR2, S100A13, S1PR3, SACM1L, SALL4, SAMD3, SCT, SDF2L1, SEMA3E, SEMA3F, SEMA5A, SEMA5B, SEMA6D, SERHL2, SERINC3, SERPINB9, SERPINE2, SFRP1, SH3BGR, SH3RF1, SHB, SHISA2, SHISA3, SHISA6, SHISA9, SHISAL2A, SHISAL2B, SHROOM4, SIX3, SLC16A3, SLC16A5, SLC22A15, SLC25A13, SLC26A6, SLC27A3, SLC2A3, SLC35A3, SLC35D4, SLC35F3, SLC35G1, SLC36A1, SLC36A2, SLC38A5, SLC39A8, SLC3A2, SLC5A3, SLC5A9, SLC66A3, SLC6A20, SLC71A2, SLC7A10, SLC7A5, SLC7A6, SLC9A5, SLC9A9, SMG6, SNAI1, SOCS3, SORCS1, SOX10, SOX17, SOX18, SP8, SPARC, SPATA6, SPRED2, SPRY4, SPSB1, SREK1IP1, SSUH2, ST3GAL2, ST6GALNAC2, ST8SIA4, STC1, STIL, SULF2, SUSD3, SYDE1, SYNM, SYT10, TAFA5, TBC1D2, TBCA, TBL2, TCIRG1, TCP11L1, TDRD7, TESC, TFRC, TGFB1, TGIF1, TIMP3, TLCD2, TMEM123, TMEM135, TMEM150C, TMEM185A, TMEM200B, TMEM229A, TMEM266, TMEM267, TMEM41B, TMEM63A, TMEM74, TMEM88, TMEM92, TMSB10, TMTC1, TNC, TNFAIP8, TNFRSF11B, TNFRSF18, TNNC1, TOMM20, TP53I11, TP53TG5, TRABD2A, TRAF5, TRDN, TRIB1, TRIM32, TRIP10, TRMT44, TRPA1, TRPM2, TRPV3, TRPV4, TSKU, TSLIG1, TTC39B, TTC9, TUBB2A, UBAP2, UMODL1, UNC50, UPP1, UQCRC1, UROD, USB1, USP2, USP53, VAMP8, VANGL1, VAV3, VENTX, VIPR2, VLDLR, VRTN, VWF, WARS1, WDR44, WNT3, WTIP, XKR8, XYLT2, YARS1, ZAP70, ZC3HAV1, ZCCHC24, ZDHHC2, ZIC2, ZIC3, ZNF114, ZNF138, ZNF157, ZNF185, ZNF296, ZNF521, ZNF578, ZNF613, ZNF792, ZNF90, ZSWIM4, ZSWIM5
Column: pgen.1011657.s011.xlsx-Differentiation-DefinitiveEndoderm_Xie2013

Genes (153): ADAMTS12, ADAMTS18, ADAMTS19, ADAMTS3, ADGRL2, ADRA1B, AGL, APOB, APOM, ARHGAP24, ARHGAP29, B3GALT1, BAMBI, BCAS3, BMPER, BPIFB1, CCDC183, CD163, CD4, CDH13, CLDN19, CLEC2L, CNKSR2, CNTNAP4, COL19A1, COL2A1, COL4A6, CPN1, CST1, CST4, CTSL, CYP4X1, DGKB, DGKK, DIO2, DKK1, DMD, DOK6, DPY19L1, EFNA1, ENPEP, EPHA6, EPHB2, ETNPPL, EVX1, EYA1, FBLN2, FBN2, FGD6, FMO1, FMO4, FOLR1, FOXC1, FSHR, FZD4, GAS1, GASK1A, GATA3, GATA5, GLUD2, GNG8, GRB14, GREB1L, GRIN2A, HAVCR1, HBE1, HPD, HPX, ID4, IFI16, IGFBP3, IHH, ITLN2, KEL, KLF15, LCN15, LFNG, LGI2, LGR4, MB, MSX2, MTERF4, MUSTN1, MYCN, NEK2, NID2, NKX2-1, NKX2-3, NKX2-5, NKX2-6, NKX2-8, NKX3-1, NPY, NTF3, OTX1, OVOL2, P2RY1, PAQR9, PASK, PAX1, PCDH17, PCDH7, PCOLCE2, PGF, PLA2G12B, PLIN5, PLPP3, PRICKLE2, PRKD1, PROS1, PRRT2, PRRX2, PRTG, PTPN5, RGS5, RHBG, RIPPLY3, RRM2, RUBCNL, SALL1, SCN7A, SGIP1, SHD, SKA1, SLC10A4, SLC13A5, SLC1A3, SLC39A2, SLC7A7, SLIT3, SMAD9, SMAGP, SOAT2, SP5, SYTL5, TAC3, TAC4, TBX1, TBX2, TBX3, TENT5A, TFAP2A, TMC5, TMPRSS13, TNFSF4, TPD52L1, TUB, UGT3A2, UNC5D, VASN, VEGFC, WNT5A, XKR5
Column: pgen.1011657.s011.xlsx-Differentiation-GuteTube-Xie2013

Genes (562): ABCA6, ABITRAM, ACAN, ACKR1, ACOX2, ACTA1, ACTC1, ADAMTS9, ADGRL3, ADHFE1, ADM, AFF2, AGAP3, AGBL2, AK8, AK9, AKAP12, AKR1D1, AMDHD1, AMHR2, ANGPT2, ANKRD42, ANKRD45, ANKRD50, ANKRD53, ANXA3, AOC2, APOA1, APOA2, APPL2, ARHGAP6, ARHGEF15, ARL4A, ARMC2, ARMC3, ASB2, ASRGL1, ATF3, ATF7IP2, ATG9B, ATP10B, ATP6V1D, AUTS2, BAALC, BBOF1, BCO2, BDH2, BEND5, BMP8A, BMP8B, BMPR1B, BRICD5, BTG1, C19orf44, C1QL2, C1QL3, C6orf118, C6orf52, C7orf57, C8orf48, CACNG6, CADM3, CALCA, CAMK1G, CAPN6, CAPN9, CAPSL, CARMIL1, CAST, CATIP, CATSPERG, CC2D2A, CCDC146, CCDC157, CCDC160, CCDC181, CCDC191, CCDC30, CCDC39, CCDC40, CCDC57, CCDC60, CDC42EP3, CDH10, CDH26, CDH5, CDK20, CDKL2, CEBPA, CEP19, CETN2, CFAP100, CFAP107, CFAP119, CFAP126, CFAP144, CFAP157, CFAP184, CFAP206, CFAP210, CFAP251, CFAP276, CFAP43, CFAP44, CFAP45, CFAP46, CFAP47, CFAP52, CFAP53, CFAP57, CFAP61, CFAP65, CFAP69, CFAP70, CFAP90, CFAP91, CFAP96, CHIC2, CHRD, CHRDL2, CHRNA7, CHST15, CIMAP1B, CIMAP3, CIMIP5, CKMT2, CLBA1, CLCF1, CLCN5, CLDN15, CLDN18, CLIC5, CLIC6, CLIP1, CLXN, CNR1, COLGALT2, CPB1, CRB2, CREB3L1, CRHBP, CRIM1, CRYM, CSF3R, CTSB, CXXC4, CYB5A, CYP26B1, CYP39A1, DAW1, DCBLD1, DENND2C, DENND6B, DHRS3, DHX40, DIO1, DKK3, DLEC1, DLL1, DNAAF1, DNAAF11, DNAAF19, DNAAF3, DNAAF4, DNAH5, DNAH7, DNAH9, DNAI3, DNAI4, DNAI7, DNAJB13, DNAL1, DNAL4, DNALI1, DOCK9, DPEP1, DPYD, DPYSL5, DRC1, DRC10, DRC2, DRC3, DRC7, DRC9, DSC2, DSP, DUSP18, DUSP9, DYDC2, DYNC2LI1, DYNLRB2, DYNLT5, DYRK3, EFCAB12, EFCAB6, EFCAB7, EFHB, EFHC1, EFHC2, EFNB2, ELOVL7, ENKD1, ENKUR, ENOX1, EPB41L4A, ERRFI1, F2, FAM13C, FAM149A, FAM162B, FAM229B, FAM241B, FAM81B, FANK1, FAT3, FBN1, FBXL13, FCER1G, FGA, FGB, FHAD1, FMO5, FOSL2, FOXA1, FOXJ1, FRMD4B, FRZB, FSCN2, GABRB2, GADL1, GALM, GALNT16, GALR2, GATA4, GDF15, GFRA1, GHR, GIP, GLIPR1, GLYAT, GPM6A, GPR162, GPR37L1, GRK5, GSDMB, GSTA1, HES1, HFM1, HGFAC, HMCN1, HOXA1, HOXA3, HOXB1, HOXB2, HOXB3, HOXC4, HPSE, HS3ST3B1, HSPA12A, HSPB8, HYDIN, IFNE, IFT22, IFT46, IFT57, IFT70A, IFT81, IFTAP, IGFBP2, IGFBP5, IGFBP6, IGSF11, IKZF2, IL1RAPL1, IL23A, IQCH, IQCK, IQUB, ISX, ITGA11, ITGA6, ITPR3, JHY, KALRN, KCNJ4, KCTD1, KCTD16, KIF26B, KIF27, KIF9, KLHL13, KLHL14, KLHL2, KLK12, LBH, LBX2, LCA5, LIAT1, LMO3, LMOD1, LMX1B, LNX1, LPAR1, LPIN2, LRGUK, LRP2, LRRC23, LRRC27, LRRC4, LRRC42, LRRC43, LRRC49, LRRC4C, LRRIQ1, LRRN4, LYG1, LYPD1, LYST, LZTFL1, MACROD2, MAF, MAK, MAPK15, MATCAP2, MDH1B, MDK, MECOM, MET, METRN, METTL24, MEX3B, MICAL2, MITF, MLF1, MLLT1, MLLT11, MMP11, MNX1, MOB3B, MORN2, MORN3, MORN5, MTTP, MUC20, MYL4, MYL7, MYLIP, MYOF, NABP1, NEDD4L, NEK11, NEK5, NEUROG3, NEXN, NFE2L3, NGEF, NGF, NHS, NIBAN1, NKAIN2, NME5, NME7, NPHP1, NPL, NPPB, NPY1R, NPY5R, NR2F1, NR2F2, NR5A2, NREP, NRG1, NRG2, NRIP1, NRXN3, NUAK1, OAF, OCLN, ODAD4, OSCP1, OSR1, PABIR3, PBX1, PCDH19, PDE11A, PDGFA, PDGFRA, PGA5, PGM5, PHACTR1, PHTF1, PIERCE1, PIEZO2, PIH1D2, PITX1, PLEKHA5, PLEKHF1, PLEKHG1, PLEKHG3, PLEKHH2, POPDC3, PPIL6, PPP1R12B, PPP2R3A, PRICKLE4, PRKAB2, PRMT2IP, PRR15, PRR29, PRSS1, PRSS2, PSAPL1, PTGIS, PTH2R, PTN, PTPN13, PTPRT, RABL2A, RARA, RARB, RASSF10, RBKS, RBP1, RFLNA, RFX2, RGS2, RHOXF1, RIBC1, RIMKLA, RIPK4, RIPOR2, RND1, RNF150, RNF157, RNF182, ROPN1L, ROS1, RPGR, RSPH1, RSPH4A, S100Z, S1PR1, SAMD15, SAXO4, SDSL, SERPINF1, SESN3, SHH, SIM1, SIRT4, SKAP2, SLC16A14, SLC26A3, SLC2A12, SLC30A4, SLC38A6, SLC6A12, SLC6A16, SLITRK2, SLITRK4, SMOC1, SMOC2, SNX32, SNX33, SORBS1, SOX11, SOX21, SPA17, SPACA9, SPAG1, SPAG16, SPAG17, SPAG6, SPAG8, SPATA17, SPATA33, SPATA7, SPATS2L, SPEF1, SPEF2, SPOCK1, SPOCK2, SPTLC3, ST6GAL2, ST8SIA2, STK31, STK33, STOX1, SULT1A1, SULT1A2, SYNPR, SYTL3, SYTL4, TAF1A, TAGLN, TBPL1, TCF21, TCP11L2, TEKT1, TEKT2, TEX9, TF, TFPI2, TGFB2, TGFB3, THBS1, THBS3, THPO, TIGD3, TLCD4, TLL1, TMEM144, TMEM171, TMEM178A, TMEM231, TMEM232, TMEM67, TNFRSF9, TP53INP1, TRIM17, TRIM29, TRIM50, TSGA10IP, TSNAXIP1, TSPAN6, TTC21A, TTC23L, TTC29, TTLL10, TTLL9, TUBA1A, UBASH3B, UBXN10, UBXN11, VPS13D, VWA3A, VWA5B1, WDR19, WDR38, WFIKKN1, WIPF3, WLS, XPR1, YAF2, YPEL4, ZACN, ZBBX, ZBTB16, ZC2HC1C, ZFHX3, ZFHX4, ZFPM2, ZMYND10, ZNF165, ZNF184, ZNF189, ZNF19, ZNF214, ZNF474, ZNF703, ZNF782, ZSCAN23
Column: pgen.1011657.s011.xlsx-Differentiation-PancreaticEndoderm_Xie2013

Paper: PMC12037078 (part 1 of 3)
